Source: Rummagene, which extracts columns of genes from supplementary tables. Genes are given as human symbols even where the study used another organism, and not in the table's order.

Genes (8): ACADS, HR, ACSS2, CPT2, ACAA1, ACADM, ACAA2, ACSF2
Column: oncotarget-08-61107.nxml--Factors
Caption: the log-rank test and the univariate Cox regression analysis confirmed that lower expression of CPT**2**  Cox proportional hazards regression analysis of overall survival in TCGA dataset, including gender, age, TNM stage and gene expression (n=375)HRGenderAgeStagegr§CPT2ACADMACAA2ACAA1ACADSACSS2ACSF2

Genes (534): MICAL2, SLC17A4, SHROOM3, CTDSP2, PARP12, USH1C, PHACTR2, RUNDC1, NHERF1, OCLN, FSIP2, DOLPP1, SLC44A1, CAST, GNA13, TNFSF10, BCLAF3, RETREG2, GPER1, NFYC, HPS1, NAAA, AKAP19, LARGE1, HSD17B2, KALRN, MIGA2, PAQR5, OAF, VILL, FAM107B, SPECC1L, VPS26C, HHLA2, PHYKPL, CYBRD1, ATG9A, DPT, NAGPA, TINAG, SDCBP2, HTATIP2, CD2AP, ERBIN, CIPC, MGAT4A, SLC51A, PTPRH, SOS2, FGFR2, KRT20, CYFIP1, MSRA, ENDOD1, ATG4A, CNNM2, CLRN3, IGFBP6, SERF1B, ALAD, CDHR2, CCDC28A, HR, FMO5, ZFYVE28, ING2, FAM151A, AKAP9, ZNF575, TNXB, ABHD5, ARL4A, SLC20A2, SLC36A1, HYI, MMUT, PINK1, NAT2, KIAA1671, P2RY1, ARHGAP17, PBLD, CHMP2B, MIER1, UGP2, CLCA4, GUCA2B, CDKL1, SPRR2D, FDX1, CES2, TMEM120A, LGALS3, HRCT1, STAP2, ANKRD40CL, CDHR5, CA12, UGDH, F2RL1, CFAP184, DOCK1, GRAMD2B, GGT6, CTNNA1, STBD1, SOWAHA, PLD1, SERINC1, BTNL8, HEATR5A, ESPN, MYO5B, COX6A1, MIDEAS, PTPN21, RELL1, PLEKHA7, GHITM, TST, OTOP2, CAB39, YIF1B, PRXL2A, TP53I3, DNM2, TLCD2, AKR1B1, MPST, CDK20, UGT1A6, TSTD2, ANO10, SIRT6, ERLN, KIF16B, GLS, MPI, RBKS, KCTD1, NAA60, ACOT8, ATG4D, SLC25A34, BLOC1S1, CPT2, LRRC31, HOXA6, SLC1A1, EDIL3, C1orf115, PGM1, RILP, RGS3, MEIS1, SNX15, HSD11B2, NXPE2, SLC2A5, GNA11, VSIR, ZMIZ1, RNF152, GMFB, TSLIG3C, A1CF, BKGD, C6orf136, AKR7L, NUDT16, CCN5, CNKSR3, MXI1, EDN3, BMP5, INF2, PRR13, TMCC3, C1orf210, CIDEB, MIEF2, CHP1, PLCD3, ZZEF1, GAREM1, SYNPO, GDPD3, ANPEP, FZD1, STX19, PTPN9, MISP, ATL1, PLCD1, MT1H, TMEM253, STK17B, CIDEC, TCN2, MGAT4B, PKIB, OPTN, EIF4EBP2, RUNDC3B, CYP4F12, ACOX1, SUGCT, PLS1, LRRC8D, ACOT4, SMPDL3A, ITPKA, GUCA2A, EPS8, RERE, MT1F, C4orf33, TPRN, RDH5, DYRK2, CA7, TNK1, NVL, ADRA2A, URGCP, CHP2, BTNL3, KCNG1, SLC16A1, AKR1B15, STPG1, DAZAP2, NIPAL1, ACSF2, GLOD5, SHISA3, TONSL, SLC46A3, ZFAND2B, GDPD2, BDKRB2, BSG, NSFL1C, SLC22A5, ARF3, TMEM127, PDCD6IP, CGN, SH2D6, RNF135, MED8, ATP23, CCL15, CYP3A4, PLCL2, ZNF688, PRSS16, GRAMD1C, ATP6V1D, TUBAL3, KAT2B, ENPP1, ECE1, TNIP1, LRRN2, KBTBD11, ASB13, CLDN23, ULK3, ASB7, PTPRJ, GPA33, TAOK3, ARHGAP42, AKR7A3, PRR5L, ARMC7, ETHE1, ANK3, MAGI3, TMEM236, SLC9A1, TMEM82, VIPR1, SMAD7, LRRFIP2, SLC25A23, ABHD4, LGALS9, TRIM36, PHYH, SH3KBP1, HPGD, ZNF564, PPARG, SLC35D1, PLXDC2, TTC7A, PPP2R3A, FOXD2, SAP30L, SLC16A9, RHOU, NCEH1, TRAPPC10, TBC1D12, MBNL3, MYL12B, ARHGAP35, SERF1A, CHMP2A, ABRACL, KTN1, ZBTB7C, TMEM37, CLDN7, TNFRSF1A, TMIGD1, TAX1BP3, C2CD2L, OCEL1, LGALS9C, CPTP, AP3S2, ZER1, SACK1G, ENTPD5, CHMP1A, STRADB, CLIP2, CNST, BMP3, PIP5K1B, MAN1A1, YPEL3, SNX30, TMT1B, VDR, RAVER2, BORCS6, LRRC1, PLSCR4, LEAP2, PNPLA2, MACIR, MYO1D, ADGRG7, PHLPP2, SYNC, LRRC75A, ABCB1, TCP11L1, SLC51B, TSPAN7, GNG12, BAHD1, SSTR2, ARHGEF37, NBPF12, EDN2, SULT1A2, SETD9, LGALS4, B3GNT8, HECTD3, ACAA1, CLCN2, PLEKHG6, LIPH, GLTP, BCAR3, CLEC3B, SLC41A2, EPHA10, ABCG2, NIT1, PLPP6, SGK2, SLC3A1, GPD1L, PPARD, PALS1, CLDN5, GBA3, IGSF9, EPB41L4B, RMDN2, PDXP, DHRS11, RIOK3, MESP2, ANTXR2, IFNGR2, PEX11A, MAPK3, HIGD2A, PRR15, ACAA2, PRR15L, LPAR1, PDLIM1, HEY1, OGN, SLC67A2, FBXW5, MOGAT2, OPN3, SPPL2A, SYTL4, MYZAP, OTUD7B, TMPRSS4, GALNT12, HIGD1A, RAB4B, RFK, NBPF10, SEC23A, COBL, PPM1A, PSD3, CALM1, SFXN5, MYOM1, PRELID2, ATP2B1, ETNK1, BPNT1, BEST4, CDH1, PDK2, NUDT7, SULT1A4, PDLIM2, AKR1B10, PXMP2, CYP2C18, DNAI4, VAMP8, SPIB, TMEM171, WASL, SPR, LCMT1, ZBTB7B, UPP1, MIGA1, NUDT12, FCGRT, KITLG, RNF7, MGST3, MLX, CIB1, ATP6V0D1, CAMK2N1, MED18, NR2F6, EMP1, DQX1, FBLIM1, EPB41L3, WBP1L, SRI, NMT2, TP53INP2, PMM1, ACAT1, TJP3, ACSS2, ACADS, APPL2, GBP3, CRADD, RSPH3, TDP2, TRANK1, DERA, TPRG1L, PPCS, PEX26, PDE6A, ACADM, SLC61A1, AUH, MGLL, CASP7, TRIP4, PAPSS2, CCNJL, OSBPL1A, SCIN, SPIN1, RIGI, RNF103, SLC67A1, ITCH, B9D2, NHSL3, CHMP3, MIER3, NAGS, MARVELD3, RETSAT, P2RX4, BCL2L15, FMO4, BDKRB1, MAST2, UGT1A8, SPINT1, CCNDBP1, FEZ2, BTBD3, B3GALT4, FAHD1, TDRD7, MOCS1, EAPP, PRDX6, TOM1L2, APOBEC3B, CAPN2, VPS37B, MKRN2OS, TRAF3IP2, NGEF, TJP1, KCTD9, TBKBP1, PRRG2, ASAP2, SEPHS2, PLPP1
Column: oncotarget-08-61107-s003.xls-Table_S3_downregulated_genes_t-Unnamed_4
Caption: of which 302 were gradually up-regulated (Supplementary Table 2) and 568 were gradually down-regulated (**Supplementary Table 3**)

Genes (293): WDR3, DAPP1, NUCLEOLIN, BMP7, CTPS1, TCF7, MCM6, PPAT, TCTN1, PPT1, RIPK2, WDR43, STX1A, DDX55, STK3, ZNF239, ILF3, PRPS1, E2F6, TTC27, RHBDF2, NUP205, WDR77, SNRPD1, RBM8A, PRRC2B, LSM12, RGS16, DNAJC2, CTNNAL1, CDC37, CREB3L2, GNL3, HSD17B10, RAN, GRINA, S100P, NOP2, POU2F1, NAT9, EPOP, NECTIN4, MMP9, IL23A, LAMP3, CBX3, ADAM19, CDK4, CDH3, CD83, CXCL1, SRSF2, SNRPD2, SLC25A19, CCNO, DNAJA1, PDIA5, SMOX, UBFD1, MMP12, PDCD2L, TNFRSF6B, RAB15, HEATR1, CCND1, CD276, CBFB, TMEM158, HMGXB3, CDCA7, PMS2, SND1, WDR75, ENC1, RCN2, TUBB, CELSR1, DCPS, CXCL5, EEF1E1, NEBL, CMTM7, PA2G4, TMA16, CAD, FOXQ1, DDX21, RELT, TMEM9, B4GALT2, ZNF275, CD82, TMEM243, XBP1, KLHDC4, MCM3, DARS1, DNAJC10, IL1RN, PTCD1, MPV17, SFXN4, TNPO2, AXIN2, PARP2, CALU, GTPBP4, CNPY2, BMS1, SRSF10, DKC1, ANKRD13D, DIMT1, CCT2, KPNA2, CLEC2D, SLC6A6, PPRC1, SEMA3F, CXCL3, OSBPL10, PPIL1, MANF, SRSF11, ATR, ST3GAL2, POLR1B, KIF21B, KCNE3, AP1S3, TEX10, MSH6, FMNL2, SPATS2, EIF4A1, CD44, SORD, TCOF1, ABCE1, SET, GCN1, HOXD10, KAT2A, SSB, HDAC7, ZMIZ2, BID, RBPMS, GDF15, NAMPT, MYDGF, SLC39A13, ANAPC1, GPATCH4, TAF1A, FOXA2, NPM1, RCC2, FAM156A, SH2B2, SRPRB, SLC12A2, PUM3, PFDN2, RCN1, CCL20, DCUN1D5, E2F3, S100A11, HNRNPD, MAT2A, KLC2, IRX2, HSPH1, MYCBP2, DENND4B, SNX10, IARS1, EIF3B, REXO2, PRSS22, BRIX1, FAM241B, TM9SF4, UBA2, DUOXA2, TRAF5, KLK12, NEK6, MMP7, DDX56, THEM4, KIF3A, MYC, GRK3, CCT6A, PFKFB3, JPH1, LARP1, CEBPB, DPCD, SLC17A9, BCL2L12, TMEM39A, MNAT1, NOLC1, CXXC5, SLC7A11, PNPT1, MAGOHB, TSR1, METTL3, ILF2, GTF2IRD1, MMD, TPST2, TIMELESS, PARP8, SSBP4, CTSH, LCN2, RCL1, NOC3L, DCAF13, NAT10, LIF, HACD3, TMEM184B, PRDX4, POLR3H, HAPLN3, XPO1, ARL8A, SLC7A5, E2F5, TRA2B, C2, ZNF182, GPX2, SLC38A7, PMAIP1, SF3A3, PARP1, CXCL2, ICAM1, UTP20, TRMT1, ANKRD39, OSM, EPRS1, LRRC36, CEP83, TARBP1, LYN, PRMT1, CHORDC1, PLAU, MPHOSPH10, CSNK1E, ZNF593, PCID2, SLC6A14, UHRF1, TCERG1, ALKBH2, C1orf198, HOXD13, NOP56, LSM7, C2CD4B, NMB, IL1B, RSL1D1, RPF2, ASCL2, TENT4A, C2CD4A, NXT1, RAI1, TESC, MIOS, MAD2L2, GPN3, ARMC10, CCDC167, MRPL3, ANO6, NOP58, PUS7, LTV1, PIM3, GART, MTHFD2
Column: oncotarget-08-61107-s002.xls-Table_S2_upregulated_genes_txt-Unnamed_4
Caption: (FDR) cutoff < 0.0001, which yielded 870 genes, of which 302 were gradually up-regulated (**Supplementary Table 2**)

Paper: PMC5617410
